Paper: PMC10925835
Source: Rummagene, which extracts columns of genes from supplementary tables. Genes are given as human symbols even where the study used another organism, and not in the table's order.

Column: v1.xml-Table_II-Unnamed_1
Genes (5): AGTR1, APOE, IL6, NOS3, TNF
